Gene lists read by software from the paper's tables and supplementary files (Rummagene). Names were converted to human gene symbols, whatever the organism studied; row order is not kept.

Genes (8): CACNA2D3 CACNB2 TRPC1 TRPC6 TRPM2 TRPM6 TRPM7 TRPM8
Column: WJG-25-5732.nxml--Gene_name_s

Paper: PMC6801186
